Gene lists read by software from the paper's tables and supplementary files (Rummagene). Names were converted to human gene symbols, whatever the organism studied; row order is not kept.

Genes (5): FLT3, HMOX1, MAP3K5, HAMP, LPIN1
Column: fendo-13-986384.nxml--gene
Caption: MAP3K5, FLT3 and used them to establish a diagnostic ferroptosis associated gene signature ( **Table 1**)  Table 1 Basic information of these five genesHMOX1HAMPMAP3K5FLT3LPIN1

Paper: PMC9464919
